Paper: PMC10533402 (part 1 of 2)
Source: Rummagene, which extracts columns of genes from supplementary tables. Genes are given as human symbols even where the study used another organism, and not in the table's order.

Column: 41586_2023_6549_MOESM14_ESM.xlsx-Sheet_1_-_annot_table_SupTab-Unnamed_3
Caption: In the NCBI Mustela putorius furo Annotation Release **10**  Identification of unannotated ferret genes using mouse and human orthologues
Genes (1448): SPAST, SRCAP, TMPRSS11F, CYP26A1, SSR4, CTRC, GSTM4, OR6F1, S100A10, OR2A12, ERI2, PINLYP, COG2, OR52K1, NOMO1, MTG1, ANXA2, PSMC1, RAB3IP, COMP, KRT16, OAS3, CAMP, HAMP, HERC4, PCDH11X, OR1M1, NAGK, OR10X1, OR8B12, CD200, OR10AG1, CCL3, ILKAP, FAM169A, ZNF324, ARMCX6, APOL3, SIPA1L3, OR11A1, SCO2, SPRR1A, LGALS7B, GMIP, OR10G9, H2BC8, RPL23, LGALS3BP, U2SURP, AIP, CRISP3, CYP2F1, SLC35F6, OCSTAMP, CCL14, IQCF1, DNAJA2, TYROBP, OR5BS1, ST18, VIP, ESCO1, COX5B, ABCF2, S100A11, MYH7, BANP, OR10G6, TSC22D4, NANP, LEP, SLC25A24, FAP, SNCA, TRO, TYW1, ZNF547, COPG1, GLYATL3, BSPH1, GPRASP2, SOX2, CST3, H2AC20, OPHN1, VKORC1, SLC5A4, OR2A14, VCP, A2M, IGIP, LPP, GCNT2, IGFL3, MMP10, CYP8B1, LAPTM4A, ATF4, PCTP, TAAR8, DEFB110, GSKIP, GLB1L2, ABI3, OR2I1, SUSD4, OR6S1, APBB1IP, OR9Q2, OR51E1, POLQ, HTR3C, MYLIP, RPS16, TAS2R42, TUBB2B, SPINK6, SIGLEC10, PFDN5, NME1, ZNF134, NUSAP1, NDUFA1, C7orf25, CYP2D6, BRI3BP, LIPT1, MCM3AP, SRSF10, PHF11, RNPEP, BMP7, MSANTD7, PRSS50, EIF4E2, CYP51A1, GALNT4, NUDT21, NDUFB2, ZNF558, EXOC2, PPP2R2B, SFSWAP, TCAP, EDDM3B, ZBTB35, MS4A5, OR5M8, TSGA10IP, GBGT1, CDKN2B, CR2, PECR, CILP, ATRIP, HIRA, MGARP, ZNF426, RPS20, PKDREJ, HTR3E, PRSS21, TNFAIP8, GZMH, EDEM2, ARL2BP, OR51F2, SMIM29, TRIOBP, CRYGB, PRCP, MEIS3, PIP, ZNF548, CKLF, MAN2B2, ESD, SVIP, OSBP, ZNF677, PET117, MKKS, HLA-DMA, OLA1, ATP5MGL, NKAPL, LIPF, STAMBP, TEX13D, BTG1, FCGBP, SLMAP, HIGD1A, SLPI, RPEL1, CBR3, IL36B, ZNF705D, CP, CLMP, OR7D4, MT1B, RIMS1, NFU1, RNASE1, TRIM75, HSF2BP, KCP, SIRPB1, PSMB9, TTLL13, MAD2L1BP, OR5I1, NAPRT, OR4B1, CNBD1, TRNAU1AP, SLC41A3, HINFP, H2AB1, SPTLC1, MGP, GRP, CST9, MYRIP, S100PBP, OR8A1, OR6K6, OR9G4, OR52B2, TRIM10, OR10D3, OR5M1, LYG1, SF3B4, OR5C1, IL18RAP, OR8B3, KRT6B, ZFY, TCOF1, RPL37A, OR2B11, C9orf85, HBZ, ANKHD1, PHYH, OR14J1, CYP27B1, RWDD1, CDC42, H3-3B, SVOP, ZNF420, GBA3, OR8U3, DYNC2LI1, OR6P1, OR2T6, SLC16A1, OR4F15, HIF1AN, NCKAP1, AARSD1, CFAP276, PEX2, PRSS58, CASP12, H2AC25, PRODH, DMRTC1B, PCNP, ZNF234, OR4C6, TSEN15, MRPL17, CCL8, HSPG2, ZNF132, NCMAP, IFI27L2, HCCS, LRRC37A, OR2A42, ZSCAN30, FCRL6, ADTRP, LGALS7, NUP37, LELP1, MBD3L5, GSTA2, YKT6, KLK1, FTL, BAAT, OR51S1, TUBB3, NFATC3, OR2W3, COX4I2, UTP18, GIMAP7, CLEC2B, PTTG1IP, HS6ST3, SPOP, OR51T1, COPS4, BOLA2, MTTP, RPL4, MBIP, CACYBP, CECR2, BGLAP, OR2L8, COX15, RSPH10B, CD46, DYNAP, ZFP14, OR4S2, FTMT, RPL3, ACOT2, GAGE10, NPAT, ANPEP, OTP, KRT17, PIGP, ZNF57, FN3KRP, RPL18, OR51E2, DIAPH3, OR4C45, UQCC2, EIF4E, P2RY10, ZFAND6, H2BC18, GLB1L3, IL36G, GOSR1, CD33, OR52E4, CELA3B, GGTLC3, HESX1, CCNB1, CYP17A1, TUBA1B, CPA1, YBX1, MSMP, RFPL4A, NLRP8, ANTXRL, ITGB3BP, CD200R1, ATP6V1D, TRAIP, STK11IP, AXDND1, CNPY2, RGS7BP, RPS3A, CORO1C, ULBP3, LY75, GFAP, GIMAP8, OR4X2, EIF2D, ADIG, ZSCAN5B, JUP, SLC35E2B, MPLKIP, AAMP, SPMIP8, SYF2, GSTK1, RHBDL2, HSD17B12, PPP4R3C, CES3, VN1R4, FCGR3A, MSLN, CTSG, PPIB, TRIM61, CRTAC1, HLA-DOA, COX7A2L, TUBG2, PREP, TROAP, CLASRP, CYP4X1, TSSK2, TRRAP, HINT1, MT3, ALOX15, RBM12, ATIC, SUCLA2, SPACA5, TMEM132B, OR4D5, TMEM11, RFXAP, PPBP, TGIF2LX, OR2D3, PRELP, TACC3, RIMBP3B, SCN2A, CYP2S1, ASTE1, OR2C1, PRR9, FABP9, DHRS2, PCDH8, FOLR2, CENPP, S100P, OR2S2, TMED9, SPTSSA, B4GALNT2, APOBEC3H, OR4C16, SLC47A1, CYB561A3, CHTOP, NCR1, ZMYM1, AKIRIN1, SUPT20HL2, OMP, SLC7A3, OR5AU1, ZNF300, GSDMD, SPATA31D1, SERPINA6, GABRP, RPL30, OR8J3, ZNF37A, H2AL3, HLA-DRA, LYG2, THAP2, MSANTD2, NXF2B, LDHAL6A, GIMAP4, TARDBP, PERP, OR1J4, OR52W1, IL1RAP, FCN1, MUCL1, DEFB103A, HEATR5A, SAA4, EDDM3A, FAM204A, ZNF615, LYZL1, CGGBP1, PCDHA11, CYP2R1, ITPRIP, IFIT1, TAP1, GTF2IRD2B, ZNF101, OR2A4, ABCA10, HNRNPK, SPIN2B, OR5K3, CNBP, CMIP, OR6N1, AUNIP, MDP1, CDKN2A, PPP2CA, CORT, SUSD2, OR5K4, RPS4X, OR13C8, AK2, APIP, SCN1A, KRT18, WFDC10B, SERPINB6, OR2AJ1, LIPN, OR10AD1, LBP, HAP1, FAAH, ATP5F1A, EIF3C, SLC4A1AP, INCENP, MS4A8, HPF1, OR5B3, TIRAP, OR51I1, RNF167, ZPBP, CBARP, PLTP, CYP39A1, ZNF555, RILP, MOBP, NRAS, NTPCR, GTF3C6, SLC19A3, ZFP30, MUC20, C1QBP, CLEC4D, SYNJ2BP, SEC23IP, OR8K5, MAN1B1, MRGBP, STRBP, LILRB3, TOLLIP, OR51F1, ZNF71, CYP7A1, GALP, PRAMEF12, LUC7L2, GREP1, M1AP, CYTIP, LILRA5, OR4F6, SH3BGR, CENPA, AHSP, NKAP, OR4C11, MRAP, TEX19, CLDND1, NLRP13, MAGOHB, NASP, MAGED2, PDXP, WHAMM, LARP7, PILRB, SCNM1, CD200R1L, C5orf22, PLAAT3, CALML3, CDH10, BTN2A2, RAP1GAP, PF4, SCIMP, DAB2IP, PLA2G4B, PLP2, TIPARP, PRELID2, AP3S2, CALCA, MLIP, WDR46, KRT73, MAOA, STRAP, OR5K2, MTPAP, RNF182, OR51V1, KPRP, BCL2L2, OR52L1, INIP, ZNF721, OR4L1, SYNCRIP, CYP1B1, PTPRH, CBR1, OR5AS1, CRCP, ARPIN-AP3S2, AKR7A2, CCR1, OR5B12, LDHC, OR5L2, PSMC3IP, OR8B8, DNMBP, ACOT6, MAGEB2, DSP, OR4A16, GBP1, UQCRQ, RBM4, CYBB, ALOX5AP, BUB1, MACROH2A1, OR5T1, CLPP, OR10V1, OR8S1, PCDHB14, TACO1, TAS2R40, MAGEB4, KRT8, CCL2, RGS9BP, AKR1E2, OR5B21, IFI16, OR13C9, MIPEP, ALG10, DCAF12L2, NDUFB4, OR11H4, OR7G2, MITD1, DCHS2, SYP, TRMT13, CDKN2AIP, OR52P1, CRCT1, PNP, ZNF280A, OR5AP2, OR4D6, KRT31, TRIM5, KRTAP3-1, GSTM1, MYL12B, SCOC, POU2F3, WTIP, KRTAP11-1, TUBA1C, PCDH20, RPL11, SNCAIP, ZNF165, HDLBP, TPPP, OR10H2, CCL4, MYPOP, AGO4, CRYGA, HSCB, C2CD2, COA7, OR8H1, SULT1C4, TECTA, PCDHB16, ST6GAL1, WDFY3, PLLP, SPRR3, TAS2R10, OPA3, ATP1A1, TPSAB1, OR7A10, OR5A2, PMP2, ERMAP, SLC39A2, OR52H1, TRPC4AP, OR5AN1, ZNF91, CTSV, RPS7, SMAGP, OR11H7, PCDHGB1, ZNF3, RALGPS1, OR2AT4, PCDHGA6, PSMC3, SPSB1, NREP, MYH8, ALK, MANSC4, PTCHD4, TAS2R39, ZNF852, OR6Y1, NXPE4, PDCD6IP, OAS1, GNAO1, MYZAP, CYB561D2, ZNF549, DPEP2, COLEC11, GSTO2, SULT1C2, MYH3, MOB1A, ACRBP, AFP, OR2T29, SENP2, AMBP, OR4C5, OR51I2, IRGM, OR1F1, TWF1, VPS26A, CDC123, H1-0, MYCBP, ZNF215, OR13C3, KHSRP, KRT14, H2AC21, RPS12, LGALS3, TSLP, PGLYRP4, CA1, ZNF197, CRHBP, ZNF792, OR56B1, OR5D18, PHIP, GSTT2B, COX7A1, SLC22A9, SIGLEC8, ZFP28, SERPINA9, PLA2G10, BZW1, HHIP, SARNP, OR4K1, OR2K2, OR3A1, TERF2IP, FCGR2C, SELP, OR6X1, MAGEB18, IL18, OR4D1, CYB5R1, GREB1L, CT45A3, NIPSNAP3A, HYAL4, OR13F1, GNRH2, OR10A4, IFNA1, SLC35A4, RBM4B, H2AP, NLRP5, DHRS4, NRAP, CD1E, CNTN6, ZNF233, FABP5, FAT1, METTL21A, UBE2D2, OR4D2, WFDC12, OR5H15, SIGLEC5, CALCB, OR13J1, CD209, CEACAM1, IVNS1ABP, SFTPA1, BRAP, ZNF622, NUDT11, OR2D2, FKRP, H3-3A, CPA5, CCDC169, TEX13C, OR8K3, RNLS, C1QTNF9, IFI44, ITGAX, CYP26C1, TGOLN2, GLMP, SMN2, CNP, OR1D2, SMARCD2, UGT1A1, TUBA1A, PSMC2, TYMP, OR4C46, CHMP4B, C10orf88, CEMIP, CCR3, IQCF5, SCHIP1, PYCARD, OR13A1, CLEC18C, DPY30, ARL5A, CNTNAP3, ATG3, PNLIP, DCAF8L2, KRT33A, OR1N1, OR10Z1, HSPB1, ACOT4, CLEC10A, HNRNPA2B1, CYB5D2, CHURC1, ZNF470, CENPQ, ZNF780B, TMPRSS11E, NDP, DAP, AADAC, OR2J3, TMPRSS11B, OOEP, CKS2, PDCD10, RPL22, CYB5R3, MRPS28, THUMPD3, COX11, LILRA6, CDK11A, BNIP3L, TSSK1B, OR51G1, LRRC75B, OR6B1, CHST6, RPL35A, RPL29, OR1N2, CYP11A1, LYNX1, OR6B3, NHSL2, NAT1, OR4D11, KRTDAP, MTHFS, TRIM39, DDT, MIIP, PTPRCAP, OR1R1, EMC10, H2BC1, HLA-DMB, CYP2J2, CYB5R4, MBP, OR2T8, CD300LF, CYB561, SETDB2, RNF103, H2AZ1, KRT75, FAM156B, GZMB, KLHL42, DAD1, CYP24A1, CCSAP, MACROH2A2, CDCA5, ACOT7, SRP19, LNPEP, MPRIP, NOSIP, RIPK2, ISCA1, GBP6, TIMM23, SNRPA1, CYP3A5, ASGR1, SSX7, ATP1A2, ATP5PD, OR4C3, GSAP, OR8D4, CYP4B1, AMPH, RALGAPA2, TCEAL4, FRA10AC1, AQP12B, UBE2Z, PRSS3, MAP10, LCN1, APOL1, CCL13, APOO, TXNIP, ATF7IP, H2AZ2, NANOG, PWWP4, LEFTY1, MMP1, SYT15, CYB5B, CYP4V2, PARP14, RBBP4, RNASE6, FNBP4, ZNF564, NFYB, PDE4DIP, MLXIP, IBSP, CRYZ, SIRPA, FSBP, PFKP, H3-4, SDCBP, PAIP2B, PSAT1, CINP, BEX1, HLA-DQB2, SPATA31A3, C2CD4B, LEFTY2, COX5A, TRAT1, PDPR, QRFP, HP, CREBBP, MROH2A, C12orf71, SAA2, IDH3B, OR1A1, TNFSF12, CLDN22, BCS1L, FRG2B, CENPVL1, CFH, OR5P2, SNRPB2, CCDC28A, DCSTAMP, CYBC1, AKTIP, MRPL15, DBP, TF, KLRD1, TNFRSF10D, NME2, PCDHGB5, TMEM14A, UQCR10, DSPP, ADNP, ZNF418, KRT81, PNLIPRP2, TUBA3D, NR2C2AP, CRTAP, COA3, CCDC171, SULT1C3, ALDH3B2, OPN1LW, MFRP, CYB5R2, HS3ST3B1, SLC17A4, ANKRD26, RPL36A, NUDT3, SNRPG, WDPCP, OR8U1, OR7C2, RCOR3, UCHL5, ATP6V1E1, ABCC2, DDI2, PRR23C, VPS13A, OR9I1, ZNF862, OFD1, OR10A3, SPATA3, ENPEP, HJURP, CYP27A1, POR, ZCRB1, HMGN5, TWF2, TPT1, RBMX, SULT1A1, RPL36AL, ZNF791, CHERP, TMEM14C, MVP, LYSMD4, GAPDH, GCNT7, CRYGD, FNTA, SPDYE6, ARL14EP, PARP15, OR8G5, RPS21, TAPBP, CCT7, TUBA3E, KRT85, ZNF419, ZNG1A, BCCIP, B4GALT1, RTRAF, TMEM217, XCL1, ZNF211, OR52A5, SSX2IP, LHPP, ITGAV, GIP, OR5M9, CLDN24, ZNF256, OR9G1, PSAP, CYP4F8, PABPN1, POMP, IAPP, VASP, VPREB1, RACK1, GGT1, GABRG3, SLC22A1, SURF1, CYP2U1, SCGB2A2, TMEM202, PARPBP, OR51L1, CRP, MMP3, SPHKAP, ZNF26, CLCNKA, UQCRB, OR4D10, COX10, COX18, ULBP1, KRT76, STAT5A, ACSBG2, LRP2BP, OR52B4, OR13H1, CYP26B1, RYBP, OR2F1, MED4, ELANE, CYSLTR2, APP, H4C4, PRSS27, OR52B6, AGTRAP, OR1S2, GLTP, TRIM26, CCDC22, ZNF343, GPM6B, ZNF764, NOP16, OR2T1, EIF2S3B, MTAP, OR4E1, GRAP, SLBP, OR5A1, FAM209B, CSNK2B, SEPTIN2, SCAP, KLRC1, ADAM18, ARHGAP11A, AMY2A, KDM5C, CATIP, ZNF195, THBS1, ZNF45, USP46, GPBP1L1, TPGS2, CEACAM8, DNAJC25, RTL8C, SMIM10, OCIAD1, MISP, CYP19A1, KRT86, ANXA8, ADCY3, OR9A2, BTG3, PRIM2, ABCA1, BTNL2, H2AC1, KLRK1, FAM228B, PRDX1, WFDC10A, MS4A1, CLEC4E, NDUFS6, TOR1AIP2, RENBP, OR52E5, ZSWIM7, GYPA, CD2AP, PUS7L, CLEC9A, FLG2, MGAM2, AVP, KLHL13, UQCRC1, RPL14, OR11H6, FOLR1, CTRB1, UQCRH, PRG2, CIRSR, OR52R1, GRID2IP, PHYHIP, PGP, OR4M1, CST9L, OR8D1, OR52N2, CD300A, ZNF571, OR11G2, MIP, ZAP70, CCT4, ZFTRAF1, RAB9A, GH1, MED31, REG1B, ZNF181, SAP30BP, PIANP, LDHA, DEFB119, ZNF226, ZNF706, BCAP29, NDST4, SERF1A, TIGD1, PLA2G2E, URGCP, OR2AK2, OR52E8, OR1J1, NFATC2IP, OR4F5, RANBP1, NBPF19, AMELX, UGT2A1, OR13D1, CFP, MORF4L2, CALML5, CXorf49B, SF3B6, UBAP2, SLX4IP, CYP2W1, ZSCAN16, WWP1, TCEAL6, SLIRP, OR1I1, OR52E2, SOBP, ASIP, FBXO6, ZNF551, GABARAP, KDM2A, ZDHHC11, HEMK2, OSGEP, LSAMP, MTBP, RAET1E, KDM4D, ADH1B, SUB1, GUCY1B1, OR6N2, MS4A6A, TAGAP, CLCA4, CCL15, PET100, OR4F29, HSPA1L, OR7G3, OR13G1, UBB, OR52N1, COX7B2, UBA1, PPIL1, POLR2E, OR4N5, TAF9, CYP4F22, TBP, GOLPH3, EAPP, MCMBP, OR2W1, IKBIP, OR5M3, CCR5, WDCP, BTF3, PNKP, OR56A3, MS4A4A, BLCAP, ORM2, VSTM1, GK3, VDAC1, C19orf12, OR11L1, PCDH15, SHROOM2, MRPL32, PTPN18, OR8K1, TNNI3K, IL3, ZNF264, IL18BP, SLC2A5, HBA1, CSNK1E, CD300C, REG3G, PPP1R14B, COPS8, CPTP, CYB5D1, OR7E24, TIMM9, MT4, COA8, CIRBP, NPFF, COX6B2, DNPEP, PLVAP, OR5AR1, GRPEL1, C4BPA, ZNF557, MYCBPAP, SH3BP1, OR2A25, PCNX2, KLHL27, ADH6, OR5D3, FIBP, GON4L, MROH5, ECE2, AGRP, ABI3BP, GRAMD4, UBE2V1, CORO7, PCGF6, KRT6A, TMEM106B, TCHP, NADSYN1, EBP, OR9A4, MRPL55, PFDN1, KRT13, OR52I2, OR4C15, MRPL48, ZNF544, APMAP, LAMTOR5, HBB, OR4K15, IFNL1, OR56B4, PTTG1, COX6B1, METTL3, THRSP, THEM4, HSD3B1, PPAN, PIGL, STON1, ALKBH2, H2AC18, XIAP, MAGEB5, NDUFA3, WTAP, TARM1, CRISP2, RPLP1, RPL36, PPID, PNMA6A, CCL7, SCO1, DDX19B, DDX18, IFIT1B, CYBA, RPS11, SCGB1D2, OR51B6, KRT38, CYSTM1, OR4E2, ZNF75A, PUDP, JKAMP, SPATA31H1

Column: 41586_2023_6549_MOESM14_ESM.xlsx-Sheet_1_-_annot_table_SupTab-Unnamed_4
Caption: In the NCBI Mustela putorius furo Annotation Release **10**  Identification of unannotated ferret genes using mouse and human orthologues
Genes (35): MT3, H6PD, GIMAP4, PHF11, ZNF154, ATF7, ZNF71, ACCSL, TLR9, BCL2L2, PDXP, TUBA1A, CPTP, CCL2, CCDC17, SMN1, ALLC, NLRP14, NXF2B, CPA1, CNPY2, RBM14, CLEC1B, ZKSCAN8, ZNF350, PCDHGA6, ZNF17, APOBEC3F, ZNF208, CES2, ZNF396, CDKL3, PRNP, KRT16, SVBP

Column: 41586_2023_6549_MOESM14_ESM.xlsx-Sheet_1_-_annot_table_SupTab-Unnamed_5
Caption: In the NCBI Mustela putorius furo Annotation Release **10**  Identification of unannotated ferret genes using mouse and human orthologues
Genes (32): TWF2, RBM4, KRT17, PABPN1, ZNF215, SH3BP1, TUBA1B, HSD17B12, ZNF547, SMN2, PPP2CA, TSC22D4, COLEC11, CES3, MT4, ZFP28, GIMAP7, CLEC9A, APOBEC3H, CCL2, PRNP, CPTP, SETDB2, ZNF615, ZSCAN16, PCDHGB5, GPBP1L1, ZNF91, CPA5, ZNF256, ZSCAN30, SPSB1

Column: 41586_2023_6549_MOESM7_ESM.xlsx-subtype_gene_maker-Supplementary_Table_3_Differentially_expressed_marker_genes_for_Type-A_Type-B_and_Type-C_ionocytes
Caption: Barttin CLCNK type accessory beta subunit (BSND) required for CLC-K channel activation (Supplementary Table **3**)  Differentially expressed marker genes for Type A, Type B and Type C ionocytes
Genes (120): MCRIP2, SMU1, PRR15, KITLG, ACAT1, ENC1, ADIRF, SLC12A2, CALM2, NAPEPLD, ATP7B, BTG2, MPC1, MRPS6, SNTB1, ADGRF5, MT-ATP8, PLCL1, SMOC2, TESC, COBLL1, TPRN, NEO1, ATP11B, AFG3L2, TFF3, MT-CYB, BCAM, BSND, ITPR2, TLE1, SCNN1B, PIK3R3, IGFBP2, STK39, MT-CO1, BTG1, PPIA, STK17A, SRGAP1, ATP6V1C2, GNAS, ENOSF1, DRGX, STIM1, SPHKAP, H1-0, CSPG5, DNAJC12, TACC2, OSBPL1A, RCAN2, PDE1C, STK32C, RAP1GAP, FGFR1OP2, ALDH3A2, HNRNPUL2, CHCHD10, PKN1, CKAP2, PHLDA1, FYB2, HSP90AA1, STAP1, VAV3, KYAT1, CIRBP, LIMCH1, PTPRF, GAS2L1, MT-ND4, DAB2, SF3B1, LILRB3, SOD1, LDOC1, MT-ND2, YARS1, CTSV, ATP6V0A4, RRAGD, VPS35, CHCHD3, IDH2, HK1, HIGD1A, HAGH, D2HGDH, DMRT2, ABCC5, CRIM1, DGKA, KCNMA1, INSR, GALNT1, TMEM47, BAIAP2L1, SH3GLB2, MT-ND1, DGKD, MT-ND5, TMEM121, RSL24D1, KCNK1, TSHZ1, SORT1, PLCG2, UPB1, ANXA4, SLC7A5, CNN3, SCNN1A, PPP1R1A, CAPS, RNF152, CLCNKA, OGDH, SRXN1, ING1

Column: 41586_2023_6549_MOESM7_ESM.xlsx-subtype_gene_maker-Unnamed_1
Caption: Barttin CLCNK type accessory beta subunit (BSND) required for CLC-K channel activation (Supplementary Table **3**)  Differentially expressed marker genes for Type A, Type B and Type C ionocytes
Genes (158): RASSF5, RUNX2, BIK, GADD45G, CD70, DUSP2, ADAM28, KAZN, H3-3A, ABRACL, ZFAND5, CD74, PEAK1, DTX2, DUSP5, SELENOH, EFNA4, PTMA, PPA1, RAP2B, CXCL6, CLIC1, KIF2A, PPP2CA, TMSB10, FBXO32, S100A4, CA12, SELENOW, CD99, ATP6AP2, ANXA3, SPON2, CLU, ZC3H12A, CFL1, TAX1BP3, IKBKE, SLC20A1, CCL20, PIK3IP1, RETREG1, PKIA, RHOV, PDIA6, TUBA1C, BATF, TNNT3, CLDN4, FRY, CCND1, C1S, NME1, ATP13A5, MAP3K13, OSTC, C1QTNF5, KLF6, SLC38A3, UTP23, LDHB, ID3, CCDC28B, PHLDA3, CXCL16, STXBP6, HLA-DMA, CADM1, ANKRD9, MDM2, RHCG, TNIP1, LTB, COMMD3, HLA-DQB2, TNFRSF12A, TRAF4, ERICH2, ACHE, CTSB, KCNK5, HLA-DMB, NEDD8, ORM1, TNFSF10, IFNGR1, METTL21C, POLR2H, IER5, CLDN3, TMPRSS2, BHLHE40, TMEM265, TUBB, KRT7, LRRFIP1, SQSTM1, FAM3D, CA9, SHISA5, CD47, LGALS3BP, RELB, GMNN, SCG5, SNAPC3, RRAD, SMCO1, PFKP, NTN1, PPP1R14B, PSMB10, ADRB2, IGFBP5, SPATA13, ANXA5, KLK1, PMEPA1, TMED9, ORM2, NFKBIE, HLA-DQA1, ELOF1, GCNT1, PARD6B, PVR, CALML3, PLAAT3, DEFB1, TNFRSF21, ADGRF1, POPDC3, HCAR2, MARCKSL1, GADD45B, ANXA11, NFKB2, PSME2, SOX9, SLC31A2, BCL2L1, CXCL10, ATP6V1F, ELF3, MMP7, CNN2, HSP90B1, RHOC, DHRS3, SPINT1, HLA-A, SERPINA3, MXRA7, EIF2S1, PRMT1, MYC, JPT1, TSPAN8

Column: 41586_2023_6549_MOESM7_ESM.xlsx-subtype_gene_maker-Unnamed_2
Caption: Barttin CLCNK type accessory beta subunit (BSND) required for CLC-K channel activation (Supplementary Table **3**)  Differentially expressed marker genes for Type A, Type B and Type C ionocytes
Genes (463): EMP3, GALNT5, FAU, ADORA2B, RFK, MUC1, GLIPR1, SPDEF, RBMS3, DNAH11, CCND2, CTSS, RPS21, CYP4B1, EPAS1, MORN5, FAM174B, CMTM6, GLT1D1, SLC9D1, ANKRD37, ANKHD1, TGFBR2, DIAPH1, SVIL, TSPAN19, HS3ST1, NEDD9, ABHD3, FOXC1, PTS, PDE6H, KIF21A, CIMIP2B, MGST1, FMO2, GPRC5A, SLC45A3, ACADSB, SLC31A1, EDIL3, SYNE1, GPX1, SFTPD, SLC35A1, RPS11, NCCRP1, RAB11A, ID1, NHERF2, NOTCH2, DSC2, RND3, UBXN10, MYO1D, SGCB, FOXQ1, DRC9, USP54, SLITRK6, ADD3, MAPK15, YBX2, SORBS2, FAM229B, DNAI4, DYNLL1, DBI, DMXL2, CALM1, RPL21, AQP4, DNAH9, TMEM37, RPS27, RPS17, CREM, SLC34A2, PTGFRN, CYP3A5, EFEMP1, RPS15, CYP2F1, NFIA, HSPH1, AK7, PIGR, CEACAM1, TP53INP1, FAM216B, ST8SIA4, GCLM, GCC2, FOXJ1, PLXDC2, OXR1, ODAD2, CLCA1, PLAC8, KCNE3, CCN2, IFNE, SYT16, SLC6A6, SLC16A11, CDKN2AIP, FCHSD2, ALDH2, PDLIM1, ACTN4, SERPINB1, MBNL1, CCDC88C, RIBC2, RPS29, ELL2, TEAD1, GNAI1, CFAP126, MT1B, ANO10, ATP10D, TNNC1, MSLN, NUCB2, AGR2, IL33, ATOX1, SLC44A4, ADSS2, CAST, H2AC18, BLVRB, SBSPON, AK9, CCDC39, EBPL, SPATA18, ITM2A, MUC16, TCIM, CHURC1, EMB, SLURP1, ERRFI1, MPZL2, TMEM107, DNAH10, SERPINE2, FCGBP, CDKL4, MUC4, PTPRZ1, EPHB6, PRDM1, ELOVL5, AHR, PPARG, CFAP53, AREG, KLF4, PTN, SNX3, CFAP299, SOX21, SOX2, GRN, IFT57, PRDX4, MIA2, EHBP1, CLTA, ERLIN1, SULT1C2, SULT1C4, SLCO4C1, LAMA3, RETNLB, RUNX1, ANXA10, RNF149, CES1, CFAP144, SCEL, B4GALT4, ELAPOR1, RFX2, DNAH7, PIK3CB, MAP3K8, RPS19, C2, MISP3, OLFM4, DYNLT2B, DMBT1, ECT2L, GSR, BCL9L, HYDIN, FFAR4, PRDX6, CEBPD, TTC36, RSPH9, HCLS1, ANAPC11, TNFRSF11A, B4GALT5, CYP1B1, IL13RA1, S100P, SPATA17, GABRP, TMEM154, RPLP1, GLRX5, LMO7, JAKMIP2, ACSM1, CLIC4, SSR4, DBNDD2, LGI1, TMC5, PCYT1A, PDE8B, ALCAM, FOXA1, STYK1, S100G, ALDH1A1, SERF2, HDAC9, ASPH, GNG5, SERPINB5, FAM107B, LPAR3, DYDC2, CCND3, NR2F2, PTGES, RESF1, ALDH3B1, KLF5, IFT46, SNTN, MAGT1, ANXA2, SPA17, DUSP1, EMP2, PRDX5, PLEKHS1, NT5C3A, MARCKS, SLC5A8, GNAQ, CAPSL, PPP1R13L, SEC14L4, DNAAF11, PDZK1IP1, CHP1, KRT13, PPP3CA, CP, LGALS3, EZR, TNP2, SCGB1D2, HMGN3, DUOXA2, DYNLT1, FAM3B, MED24, DNAI7, PBX1, SULT1E1, DCXR, CDC14A, DCBLD1, SLC15A2, CTXN1, ABCA1, RSPH1, LYZ, PTGS2, FOSB, PTP4A1, IER3, MYO5C, IFNGR2, CST3, GSTA2, RDH10, TMPRSS11A, SCGB3A2, DSG2, FXYD3, IKZF2, MBOAT1, NBL1, F3, LY75, TGM2, HOPX, PDP1, DNAI3, TAB2, RPS18, HYAL1, LMO4, CRYL1, RPL4, LRRC71, NUDT4, HSPB1, TENT5A, POF1B, CKMT1A, EREG, TST, RPL38, AP1S3, NUCKS1, RASSF9, SIDT1, KRT4, EVA1C, UPK1B, F2RL2, NFKBIZ, ZBTB18, HOATZ, VCL, ZDHHC20, SLC25A24, CFAP44, CFI, CPNE2, TRIM16, S100A9, CFH, MYH14, STOM, LURAP1L, CCDC146, STEAP1, CLIC3, SERP1, PROM1, NEBL, BCL10, MSRB3, DRC11, RNASE4, OSBPL3, SPRY2, EFCAB10, SPEF2, STK33, CCN1, GPATCH1, P2RX4, DNALI1, ACER2, UQCC5, EFCAB11, CETN2, FHAD1, STON2, CAMP, WDR38, RPL26, CD9, WFDC2, DNAH5, PRSS36, CFB, AQP5, RSPH4A, SQOR, MUC13, CDADC1, IGF1R, PPP4R4, FTH1, MNS1, MLF1, SLC2A13, GALNT12, DNAH6, DYNLRB2, TXNIP, DEPP1, SLC68A1, GALNT6, LYPD2, TMEM238, BCL6, LRRC26, ITGA6, IFT56, DSG3, HRCT1, NEK10, SYTL2, ITGB6, CAMK2D, CDKN2B, LRRIQ1, SPAG6, VMO1, SCGB2A2, SLC35D2, RPS26, ROPN1L, SLC46A3, DMXL1, KRT23, ACSL1, CIB1, ARID5B, COL4A5, CLCA2, CAPN13, S100A6, ABLIM1, WWTR1, AQP3, SLC30A4, CEP162, ALAS1, PCDH7, CCDC74B, GCHFR, DNAAF1, NT5DC2, GP2, GLRX, ERICH3, IGF2R, VSIG2, SAA4, RBP4, SAT1, ECRG4, CXCL17, S100A10, CDC14B, SHANK2, SH2D4A, TPT1, MRPL33, RPL23, LRTOMT, DAPP1, CD59, SCAMP2, ARHGDIB, HPGD
